Paper: PMC10809863
Gene lists read by software from the paper's tables and supplementary files (Rummagene). Names were converted to human gene symbols, whatever the organism studied; row order is not kept.

Column: agh-90-1-4366-s2.xlsx-ST5-Unnamed_2; agh-90-1-4366-s2.xlsx-ST7-Unnamed_1
Genes (48): ADAMTS7, ADTRP, ANKS1A, APOB, APOC1, APOE, BCAM, BCAP29, BCAS3, BCL3, CELSR2, CETP, CXCL12, CYP17A1, EDNRA, FLT1, GUCY1A1, HDAC9, HHIPL1, IL6R, JCAD, KCNK5, LDLR, LIPA, LPA, LPL, MIA3, MRAS, MTHFD1L, NECTIN2, NOS3, PCSK9, PDGFD, PHACTR1, PLPP3, SH2B3, SLC22A3, SLC22A4, SMAD3, SMARCA4, SORT1, SWAP70, TCF21, TRIB1, UBE2Z, VAMP8, WDR12, ZC3HC1
